Paper: PMC6159944
Gene lists read by software from the paper's tables and supplementary files (Rummagene). Names were converted to human gene symbols, whatever the organism studied; row order is not kept.

Column: v1.xml-Table_1-Gene
Genes (23): CES1, ABCA1, CH25H, PTGES3, TBXAS1, CD36, PTGS1, ALOX15, CNR1, PTGS2, GAPDH, MSR1, NPC1, ABCG1, STAR, CES3, NR1H3, PTGDS, CNR2, CYP46A1, CES2, CYP27A1, NPC2
